Paper: PMC7506834
Gene lists read by software from the paper's tables and supplementary files (Rummagene). Names were converted to human gene symbols, whatever the organism studied; row order is not kept.

Column: db191134.nxml--Unnamed_3
Caption: of circulating LDL-C excluding individuals on cholesterol-lowering medication, we observed nearly identical results (Supplementary **Table 1**)  List of replicated genetic loci in which all SNPs have P < 5E−5 for both circulating LDL-C and T2D and with opposite directions of effect, for UK Biobank LDL-C and DIAGRAM T2DNearest genesFNDC7-STXBP3SORT1-PSMA5GCKRTHADALINC01101-GLI2UGT1A8PPARGSLC12A8SLC2A2HMGCR-POC5BHMT2HLA-C/BHLA-DQA1/B1CENPWNPC1L1-DDX56GIGYF1-POP7-EPOPPP1R3BREEP3ERLIN1-CWF19L1OVOL1-SNX32DIP2BHNF1A-OASLC2CD4A/BNF1-EVI2ACOPZ2TM6SF2APOEGIPRHNF4AMICAL3PNPLA3
Genes (18): BHMT2, TM6SF2, GCKR, CENPW, MICAL3, THADA, SLC12A8, APOE, PPARG, SLC2A2, HNF4A, DIP2B, PPP1R3B, REEP3, UGT1A8, GIPR, COPZ2, PNPLA3
